Paper: PMC8792037
Source: Rummagene, which extracts columns of genes from supplementary tables. Genes are given as human symbols even where the study used another organism, and not in the table's order.

Column: 41467_2022_28126_MOESM3_ESM.xlsx-BT-WTvsBSHnull_SI-Unnamed_5
Caption: and/or facultative anaerobic bacteria (hereafter referred generally as “anaerobic” bacteria) in the feces of CD**1**  Supplementary Data 1
Genes (10): ALK, CD247, CD248, ENPEP, TNFSF10, TNFSF11, TNFSF13, TNFSF13B, TNFSF14, TNFSF4
